Paper: PMC7870709
Gene lists read by software from the paper's tables and supplementary files (Rummagene). Names were converted to human gene symbols, whatever the organism studied; row order is not kept.

Column: fgene-12-636419.nxml--Cognate_gene
Caption: hsa_circ_0003970, hsa_circ_0006754, hsa_circ_0005848, and a novel circRNA that we named hsa_circ_AKAP7 (Figure 2C and **Table 1**)  The detailed information of circRNAsTUSC3DOCK1AKAP7UTRNRBM39
Genes (5): AKAP7, DOCK1, RBM39, TUSC3, UTRN
